Paper: PMC11487074 (part 1 of 3)
Source: Rummagene, which extracts columns of genes from supplementary tables. Genes are given as human symbols even where the study used another organism, and not in the table's order.

Column: 41540_2024_441_MOESM1_ESM.csv--gene
Genes (1910): NOTCH2, PRNP, SDC3, LYPD6B, KCNQ5, CDC42EP1, SEMA4F, COLEC12, SVOP, PRKCA, GPR137C, ATP8A1, B3GNT3, ABCA1, SLC2A1, HSP90AB1, MFAP3L, CLDN7, TP53I13, SLC8B1, LAYN, FZD5, FADD, FFAR4, TMEM131, IGF1R, ABI1, TGFBR1, PCDH7, CNTNAP2, ITGAV, ATRAID, PCDHGA4, ATP13A3, GRAMD1C, ARL4A, MFSD12, ADORA2A, PKP4, HS2ST1, ACKR3, HLA-C, MUC12, TAS2R30, EFNA1, MMGT1, EREG, SLCO2A1, KDR, ADCY9, ANK2, POMT2, HTR2B, FZD6, CD83, NTSR1, S1PR2, DLK2, GPR153, NRG4, BFSP2, PLBD2, ADAM8, GNAS, GHR, ENPP4, CD22, SELPLG, DYSF, SCN2B, GALR2, SLC10A5, PLXNA3, CCNY, TMEM145, EFNA3, LYSMD3, PTPRK, KLRG2, TTYH2, PI4KA, PCDHGB6, MYH9, AKAP11, ADGRA2, PMP22, MYO1C, CD59, TNK2, AMER1, HHIP, ST3GAL5, ITGB6, SCARB2, LRP8, PRRG1, SLC1A4, MUC20, PCDHGA5, ALK, CNTNAP3B, PTPRM, MAP4, OR2B6, KMT2E, NCKAP1, ARL6, CFLAR, PTGER4, SLCO3A1, MIP, MFSD11, SLC39A10, OR4D9, FAT3, OSBPL6, CNNM4, CHRNE, ATP6V0A4, APBB1IP, PHEX, IL15RA, TMEM219, SLC6A6, LRP10, GGT7, DNAJB4, SLC9A7, ANTXR1, ATP8B1, TNFSF4, DDR2, MDGA1, GNAQ, GPR3, EMP1, ANO1, SLC22A3, TRPC3, ADGRB3, CTNS, TNFRSF13C, VAMP5, CRB3, HSD11B1, ABCB11, CACNG6, SDK1, SLC40A1, ADAM21, CDH3, CLCN5, IGLL1, CALR, PSEN2, KIAA0319, CD52, AAK1, ABCG2, ABCC1, GPRC5A, CLCN2, SLC2A5, JUP, SEMA6C, ATP8B2, GPR35, CD84, GJB7, PALS1, F2RL3, CALY, PTAFR, ARC, CYSLTR1, TSPAN12, CDIPT, IL17RA, SPINT2, EXOC1, KCNK12, UPK3A, SLC7A6, ABCC11, SHC4, VSIG1, ADGRF4, NF2, DPP4, MILR1, BMPR1A, RELT, CLEC4F, ADAM17, TTC17, ADGRG2, EDNRA, SEMA4D, CD99L2, CNNM1, SLC2A13, RHOC, P4HB, HRH1, PLSCR1, FZD4, HMCN1, PICK1, PLXNA4, LRRC19, SLC35A5, SLC5A11, IL20RA, TCHP, GABRR2, PRRT4, TMEM179B, TSPAN17, LSP1, KLRC3, CD40, FURIN, PTPRJ, RAC3, CLSTN2, ALG10B, GINM1, FAM171A2, CLEC2B, GRPR, ADAM9, SLC22A4, HTR3B, TRPC6, SLAMF7, FNDC4, MRGPRF, FAT4, GPM6B, GJA3, XKR8, PROCR, ATP13A1, SLC13A3, S100A6, HYCC2, EMB, SRD5A3, SLC26A8, HTR7, TNFRSF21, NCOR2, JPH1, TENM3, LRP1, PTK2, CD3D, OMG, TNFRSF11A, RPSA, CD33, ADGRE2, GPR37, STX3, PARD3, IL6ST, GLDN, LMBR1, PARD6G, TSPAN9, PDGFRB, SDC1, SCAMP1, AAMP, SEZ6L2, BEST4, PIK3AP1, MYADM, NRXN3, SH2B2, CKAP4, SLC29A1, TM9SF4, GPR22, LTB4R2, JAM3, SLC16A12, ADGRA1, SLC38A7, CGN, EGFR, IL10RB, MARVELD2, IL1R2, ITM2B, CPD, TMEM184C, SGMS2, ITGB2, TENM2, LRP3, TSPAN8, CD74, CLDN11, ADRA2C, IL22RA1, CADM1, BBS1, DMD, APLP2, STX1A, TPRA1, MEGF9, CD109, EFR3A, CAMK2D, SLC15A2, IFNLR1, SSH1, CDH2, TMPRSS5, TRPV1, IFITM2, PCDH9, TMEM106A, MFNG, SLC12A2, SEMA4B, IGF2R, TSPAN3, ATP10A, NEU1, GLRB, CACNG8, PCDHGA11, LRP12, EHD2, CDK16, LRIG2, CANT1, RASA3, UPK2, STEAP1, CDH4, ERMAP, PCDHGB5, MAS1, VAPA, EFNA5, SPPL2A, ABHD2, POMT1, CEACAM6, CLDND1, GLIPR1, SLC45A2, VAMP8, ERBB3, KANK1, ROBO4, RAB13, SYPL1, OR6A2, IFIT5, TMEM144, TAS2R14, NRG1, BEST1, KCNG1, ANO6, SEL1L3, SLC35G2, MUC1, SLC15A3, SCARF2, MSLN, LMBRD2, LTB, TLR6, MMP15, TSPAN1, GCC1, AQP5, CD180, SIRPA, GPR19, PCDHGA1, OR2AG2, ECSCR, NOTCH4, MCOLN3, LMBRD1, BACE2, GPR52, BRICD5, MAL2, PCDHGA8, EPGN, CD99, RAB3B, PTK6, ERMP1, OR3A3, DRD4, ACVR1, C1QTNF1, ASIC1, PCDHGA2, SLC26A1, SLC9A6, IL31RA, GRAMD1B, TMPRSS7, STRC, GJC1, VIPR2, SCARB1, PLXDC2, TMX3, GPR107, CLEC4A, CD96, FAM171A1, APCDD1, MANSC1, TNFRSF10A, PCDHB10, SLC45A1, SLC12A9, BCAM, PKD1, SORT1, SIDT2, KCNJ15, PSD, STAMBPL1, CCR6, CDH7, LRP5, GJA1, SLC12A5, HTR1D, GPM6A, GRIK2, OR7C1, BAMBI, TAS2R10, MPP1, CDC42SE2, CACNA1A, PLAUR, SLC6A8, CLPTM1L, SLC4A2, BTN2A2, MFSD2A, CALHM2, IFNGR1, SLC11A1, LPAR1, LIPH, SLC43A1, CD7, TM9SF2, TNFRSF19, SDC2, PTPRZ1, RRAD, CACNA1F, PRKCH, LRRC8B, FXYD5, PMEPA1, EVI2B, C1orf159, CD24, EPHA1, IZUMO1, AP2M1, SSPN, TMEM64, PIGW, GPR39, CA9, TNFRSF12A, LRRC4, KCNMA1, MICB, TAS2R31, STYK1, EPHB6, HAS2, ASAH2, SLC16A2, TMEM63B, MFSD2B, PCDHGB3, ATP8B3, SMIM1, OSMR, LCP1, SLC44A2, TPBG, GPR63, F2RL2, IL7R, SLC6A20, AXL, PODXL, VSIG2, TNFRSF18, LHFPL5, SLC36A4, OPN3, C19orf18, PEAR1, TFRC, PTK7, SLC39A8, NRROS, SYNE2, REPS1, STX6, SLC16A1, DCST2, CEACAM1, BEST3, ITM2C, DSG2, ENOX1, MBP, PCDHGB7, ADCY2, PROM2, VNN1, STEAP2, RIMS2, ESYT1, GJB2, LIMA1, GALNT10, C5AR2, LTBR, ABCC3, NRCAM, TIE1, CD8A, RAET1L, LRFN4, SUSD1, LPAR2, CAMK2A, BDKRB1, C6orf89, ZFYVE27, LRP4, ICAM3, TSPAN4, ULBP3, B4GALT1, SLC1A1, MPZ, NEGR1, CNNM2, ENTPD1, SLC38A5, LGR5, ALPP, STAMBP, SLC22A17, GDPD5, SLC8A1, CUBN, KLRC2, SLC41A3, HYLS1, HLA-DQB1, SCN5A, PCDHGA12, CD151, FES, TAS2R19, NOMO3, HLA-DRB1, MUSK, MERTK, FCGR2A, SLC38A4, OPRL1, CD36, CD163L1, CSF2RA, SLC22A1, NCAM2, TRABD2A, GPR68, IFNGR2, NFASC, NTNG2, ROR1, SLC3A2, PLB1, RGMB, MARCKS, MC1R, CNTNAP3, SLC15A4, LAMP1, OR5H14, ILDR1, DAGLB, MEP1B, ANKS1B, RRH, CLDN16, GP6, VSIG10L, LTK, SLC16A10, LMF2, CD47, TUSC3, SLC52A3, IFITM3, TMEM184B, KCNQ1, KIAA1549, CD160, KCNE3, PON2, HLA-DOA, CHRNB1, ABCC6, EEF1A1, ABCA4, IQGAP1, TMEM8B, RTN4R, KCNB1, ABCA7, QRFPR, TRPV2, CACNA1H, FZD7, MYOF, CD81, SLC1A3, FLVCR1, PKP2, GPR183, RECK, PSD4, TTYH3, GPR137B, RHAG, VPS28, TSPAN5, GDPD2, SLC38A1, GRB7, GP1BB, C1QBP, LSR, FAS, SLC20A2, FGFR1, EPB41, PSENEN, LYN, CD37, TGFBR3, MFGE8, PACSIN2, UNC5B, KREMEN1, SKAP1, CAMK2B, PRX, SLC12A6, DAB2IP, ZACN, AHNAK, SLC45A4, ANOS1, CLDN4, UGT8, KCNK1, CLDN22, SERINC3, VSIG10, TMEM182, FAM174A, LAMTOR1, KCNK7, GOLM1, ICOSLG, ATP2C2, DNER, ADCY6, TBXA2R, GPR55, ADGRF1, LRP2, CLDN3, YES1, SEMA4G, HRH4, HLA-DPB1, ANTXR2, ABCG5, TM9SF1, PAK1, MYO6, LRRC8E, PLP2, PRTG, TCTN3, MAGI2, PTPRN2, UNC93A, SLC22A23, SLC2A10, DGCR2, TMEM127, LZTS1, CLDN15, ADAM19, SLC20A1, LIME1, SLC7A1, SLC44A4, ICAM1, CD9, SLC2A8, TCIRG1, ACHE, PCDHGA7, NLGN3, NRG2, LMTK2, SCAMP5, SLC2A12, PXK, TCAF2, LRRC8C, FZD8, CAV3, TMEM87B, HCN3, RTN4, PCDHB12, SLC4A4, CCR1, TSPAN15, SMO, NKTR, IL20RB, DLG4, GPR65, F3, VN1R1, LNPEP, SLC17A5, PLD3, FER, VTCN1, GRIN2C, IL27RA, ABCA12, EFNB1, SYTL1, CAV1, OR2A7, XK, GIPR, SLC4A1, RHBDF2, PGRMC2, CD14, CLCN6, HLA-B, DCHS1, ACTN1, EPCAM, PTPRG, C3AR1, PREX1, SLC41A2, DDR1, GPNMB, EPHB3, CLDN9, IFITM1, PLXDC1, CSMD2, ADAM12, FLT3LG, SVOPL, NRP2, LRRC26, EDA, TAS2R4, FCGRT, ADGRD1, NETO2, DPY19L4, ULBP2, CSPG4, CTNNA1, STT3A, CX3CL1, FLRT2, PLXNB3, GNGT2, MYO1G, PPP1R16A, SLC38A6, SPPL3, PTCHD1, SLC44A1, VASN, PIEZO1, PTPRE, IL17RB, PCDH20, CMKLR1, RET, PTPRF, LAMP2, PDGFC, SLC24A3, LGR4, HLA-G, UPK1A, FPR1, PACSIN3, AQP3, LAT, DSC2, TSG101, IGSF9B, SUSD2, FPR2, ABCC10, RNF13, CCR10, HEG1, FLNA, GPRC5C, ITGA11, ART3, GPRIN1, PCDHGB4, GRAMD1A, LRRN1, GRM2, NKAIN1, SLC9A9, ADAP2, PLA2R1, HLA-DMA, PNPLA2, HSD17B7, GPR180, WWP1, TNFRSF14, ANXA1, NUP210, CDCP1, RAB35, LEPR, ZDHHC20, CHPF2, ENPP1, B4GALT5, TULP3, PAG1, LPL, P2RY2, ZP3, STOM, RAMP1, GPR85, PLSCR4, LY96, ADGRL2, ATP6V0A1, GJC3, PVR, NLGN1, GEM, VASP, PODXL2, SLC29A4, SLC52A2, BTN3A2, SCN3A, APLP1, JAG1, RNF43, SPG11, SLC23A3, CDHR3, NEO1, EPB41L2, TAS1R3, ABCG4, ITGB1, CA12, SLC2A14, CPM, PDGFRA, DLL1, SERINC1, IFNAR2, ITGA5, TGFBR2, MMP24, HSP90AA1, SLC9A2, NIPAL1, PTGER2, THBS1, TMEM255B, SCNN1D, MARK2, PCDHGC3, SLC12A4, NLGN4X, ESAM, LY6K, BMPR1B, ARF1, CMKLR2, STX2, PTPRR, SUSD3, TMPRSS2, SPN, ADGRV1, PITPNM3, PCDH1, CYTH2, SLC27A1, SLC7A2, SLC17A9, STEAP3, UNC93B1, ADD1, STIM1, KITLG, PKN1, SLC26A6, SYT15, VSTM5, LYPD3, TMEM161A, BBS9, EDNRB, CLDN6, ADCY7, TSPAN10, SLC51A, TMED10, MAP3K12, PLEKHH2, HLA-E, TLR5, SLITRK6, TCTN2, HBEGF, LRFN1, CADM2, SLC44A5, ARL4D, ATP7B, TMEM154, F11R, ACVR1B, CD44, ATP11C, SLC39A9, NHERF1, VSTM1, CTNND1, ATP1B3, ADAM20, VLDLR, MAGT1, TRPV6, TMEM63C, EXOC7, S1PR3, ENOX2, ADAM22, PARD6A, PLA2G2A, HYCC1, PRR7, KCNJ6, HLA-A, SLCO4A1, ATP7A, NPDC1, GABBR2, SCN1B, SLC46A3, SCIMP, IGSF8, JAG2, NCR3LG1, RAB8A, PCDHGA6, ENTREP3, ORAI3, LRRC15, IFNAR1, PIP5K1A, P2RX6, SLC30A5, PANX2, ST8SIA4, SLC18B1, ITGA7, EHD1, LPAR4, GRIN1, BCAP31, PRLR, IL17RE, CLDN20, CSPG5, BLK, GNB1, SLC28A2, S1PR1, LRFN3, GPR160, SLC26A2, TTYH1, DAG1, KCNC1, GPR108, LANCL2, CIB1, ABCC4, SLC5A3, BTN3A3, GPR161, LRRC8A, KCNK4, TMEM117, OR10A2, DISP2, MAMDC4, SLC43A2, CLDN18, ATP2B4, ADGRA3, CD274, LMAN2, TFR2, PIGN, SLCO4C1, AGRN, CLEC2D, OR52I1, PKN2, PSCA, BSG, ADAM28, SEMA7A, LTA, ADGRB2, SNAP29, OGT, LMTK1, KCNMB3, RHOA, IL3RA, SLC29A3, ACVR2A, MACF1, ASIC3, ITGAE, NLGN2, SEZ6, SDCBP2, SULF2, C1orf162, MPL, GAB2, ABCG8, DCBLD1, GLP2R, LRRC32, SYT8, ADORA1, SLC2A9, SLC2A4, HLA-F, PCDHB14, CTNNB1, PILRA, TNFRSF25, NPR1, EFNB2, F2RL1, POPDC2, ATP11A, EFCAB14, ITPRIP, CD164, ABCC2, SLC6A4, TULP1, NOS3, SLC3A1, DLG2, LRP1B, EPHA5, TSPAN6, TNFSF15, GPA33, GPR176, ZDHHC11, ADA, SV2A, RYR2, CLCA2, TYRO3, FAM174B, ABCA5, ANO5, SLC7A11, MMD, CEACAM19, CD68, EFNA4, FAT1, AMIGO1, CLTC, LHFPL4, TRPM4, TMEM37, IL6R, KCNH3, MYLK, USP8, P2RX4, P2RY11, PARD6B, HSPA8, TMEM231, SLC26A11, LRPAP1, SPHK1, ARAP1, TMED4, CXCR5, EMP2, FREM2, MGAT5B, PKD2, ANK3, MMP14, ATP1A1, GPR157, DLG1, PCDHB2, PCDHGB2, PPP1R9B, MFSD8, RASD2, TMED1, TENM4, LRP6, NOMO1, AGER, TSPAN19, TJP3, RXFP4, SLC29A2, PLEK2, TXNDC15, PCDHB11, ADGRL1, LSAMP, GPR27, SLC14A2, ACVR1C, MGST2, TMEM156, THBD, ACE, MME, SERINC5, ADRB1, GPR17, ABCB6, FLVCR2, ENG, MAPKAP1, ST14, RAB25, SLC22A13, COL17A1, OR51B5, TACSTD2, ALOX15B, HM13, COL13A1, ANO7, CLMP, TAS2R20, ATP2B1, PDE2A, ITGB3, SGCE, LDLRAD3, TSPAN13, MADCAM1, CDH24, LAMP3, CD302, TMEM123, RASGRP1, TAS2R5, ADAP1, NPY1R, ADGRE5, UBE2D3, GPR173, PTPRB, BDKRB2, HCN2, PAM, IGSF6, PTGFRN, MPZL1, HLA-DRA, SLC6A9, RAPSN, PLXNB2, TNFRSF9, LY75, SRC, GRM5, VSTM4, DCBLD2, CD320, IL2RG, PDLIM5, COL6A2, KLRD1, KCNMB1, SLC6A14, SLC39A1, ZDHHC4, FZD3, TLR4, ENTPD2, SLC19A2, SLITRK4, NPR3, EPOR, TMEM181, IL12RB2, RHOJ, MAGI1, MFSD6, PDE4A, PCDHGA9, OSCAR, KCNJ14, PLD1, SLC4A8, STX4, CAMK2G, UTRN, ITGA2, MARCHF1, SYTL2, ILK, CD55, ADGRF3, IL11RA, BST1, PTGER3, TMEM63A, POMK, APP, ENTPD3, GPR156, KCND1, LYPD6, EVA1C, LRRC8D, SLC39A14, PSEN1, NPTXR, CADM4, PLXNA2, LRRC37A2, SPPL2B, ADCY3, TLR1, PTH1R, EPHA6, CD226, ERBB2, TRPV3, MPP7, CSMD3, CSF1R, P2RY6, RHCE, SLC38A2, CACNG4, MCAM, LYPD1, SCART1, SLC4A7, TMEM245, AMN, ADGRG6, SCNN1A, RALA, MXRA8, PI4K2A, ABCC9, SCN9A, FAM171B, SHH, TMEM25, IGSF9, OR11G2, TNFRSF1B, SCRIB, GPR155, PRRT2, PLXNC1, LRIG3, SLC7A8, ITGA1, RAPH1, FRAS1, SUSD6, RIPK1, SCUBE3, HLA-DPA1, SVIL, CD70, HLA-DRB5, TAS2R46, GRIK4, FYN, PKP3, TRPM3, KCNS3, IRS1, DIAPH1, PCDHB16, SEMA5A, ENO1, SLC11A2, AREG, FCHSD2, TNFSF10, TMEFF1, DNAJC9, EPHB4, EZR, OXTR, SIRPB1, CACNA1D, PTPRU, PTPN22, EPHA2, PALM, SLC7A5, DPEP1, IL17RC, TM7SF3, NCS1, KIAA1549L, NTRK2, CYBB, CHRNA10, ROBO3, TMEM97, SERINC2, TICAM2, SLC22A5, BACE1, CRLF2, PTPRH, TNFRSF10D, SLC38A12, BFSP1, ROM1, ITGA6, CLSTN1, LY6E, BTC, MYO10, SIGLEC15, CD276, LMBR1L, NT5E, TMEM184A, ITPR3, TNFRSF1A, CHRNA5, PLXNB1, SLC9A3, CHRNA7, CALN1, TLR2, LAIR1, RASA4B, NRP1, CHIC2, PARM1, BMPR2, RASD1, CLSTN3, SMAGP, ADGRG1, VDAC1, SLC1A5, TNFSF12, MPZL2, SORBS1, MSN, VIPR1, ADORA2B, SLC67A1, RAET1G, SIGIRR, ABCA2, F2R, GRK5, GNAI2, GABRG2, SLC39A4, PTCH2, CDC50B, GPR83, CELSR3, GPR135, SLC16A7, ATP1B1, DAGLA, SLC38A11, SYMPK, NHERF2, SECTM1, KCNC3, TFPI, SCAMP4, GPRC5B, CLDN23, S1PR4, FZD1, RTN4RL1, TM9SF3, BBS2, LAX1, SGCB, IL1RAPL1, FZD2, FOLR1, YIPF3, CNTNAP1, SLC15A1, IL36R, LY6D, PTGFR, MIB1, CAPNS1, CD38, SUSD4, DSP, OSTM1, TEC, TSPAN14, EPB41L3, GABBR1, NOTCH3, CRTAM, CCR7, SLC6A16, PTPRA, OSCP1, PILRB, TGFA, PLD4, ADRA1B, CACNA2D1, ATRN, GGT5, ABCA3, FGFRL1, AP2S1, LSMEM1, CLDN2, ITGA3, ADAM15, BTN2A1, SSTR2, CDC50A, CYTH1, CACHD1, KCNE1, SLC47A1, RAET1E, GRM6, XPR1, SLC41A1, ELAPOR1, HSD17B2, NIPAL2, SC5D, ANKRD13A, CDH15, OR51M1, PCDHGA10, HYAL2, ELAPOR2, TMEM259, EPHA10, PANX1, CSF1, ERVMER34-1, RNF128, CD34, RELL1, ARF6, SNX9, ANO9, SEMA6B, RHOBTB2, RAB23, TRPV4, MAGI3, EPS8L2, PGAP6, ADAM10, PTPN13, PCDHB9, KCNMB4, ATP10D, ITFG1, KIAA0319L, PCDH10, TMEM150A, SLCO1B3, SLC30A10, ADAM11, OR10G3, AQP1, RDX, CLDN1, HCAR1, ANGPT1, LILRB3, ITPR1, APBB1, ZDHHC23, SMPDL3B, KCNN4, CELSR1, TBC1D30, TSPAN2, IGFLR1, EPB41L1, GJA9, LRRC37A, ZDHHC5, CXCR4, RPRML, SEMA4A, FCER1G, TRIP6, CLN3, SLC16A3, SLC28A3, GPR82, CDC42SE1, TGOLN2, CD79A, HMMR, CXCR6, ROBO1, ICAM2, MUC3A, SLC31A1, CLPTM1, EHD3, TM2D3, EMCN, CDK5, IGDCC3, GPER1, CDH13, QSOX2, MMP16, SLC16A5, SLC22A14, EFNB3, TMPRSS9, SORCS2, SPINT1, SLC5A6, GNAI3, RHBDL2, ATP6V0A2, FCMR, IL17RD, SLC7A4, CLDN12, ADGRB1, MFAP3, PLXND1, RP2, CAP2, ALCAM, RYK, EGF, RAB11A, GABRE, TM4SF1, SLC34A3, GJC2, SEMA4C, TLN1, LIFR, ADAM32, ATP1A3, ITGB5, PRRT3, KLRK1, MET, OR10H1, TSHR, TMC7, LHFPL2, PIK3C2A, CYBA, PCDHB4, NOTCH1, ABCA10, MGAM, RYR3, GPR143, B2M, SCARA5, MR1, ITGB4, GGCX, SLC26A4, SLC2A11, LPP, IL13RA1, ESYT2, CDH1, OR2D2, L1CAM, GPR162, SDCBP, CALCR, ABCG1, LDLR, MRC2, CDON, CRIM1, NHS, LRRN4, CNTN2, TMEM132A, ITGA10, PCDHGB1, TM2D1, TNFRSF10C, FNDC5, PGAP1, ACVR2B, KCNK3, RTN4RL2, HCST, BTN3A1, LIN7C, SLC12A7, KCNH1, ACP3, ADIPOR2, LPAR5, KCNK2, TAPBPL, PICALM, NAGPA, IL4R, IKBIP, CAV2, AHNAK2, SLC4A11, TSPAN33, RHOB, ADGRF5, BOC, C11orf24, GJB3, SDK2, MFSD1, SLC2A3, CHST3, LAG3, TPCN1, ICAM5, ASPH, FGFR4, WDR13, DYNC2H1, RHD, PTCH1, INSR, CELSR2, CLIC4, GPR146, GRM4, PCDH11X, KCNE5, PTPN4, SLC10A4, MICA, SLC2A6, ADD3, MUC4, ZNRF3, CDC42, KCNC4, SEMA6A, PIK3IP1, ADRB2, PAQR8, SLC44A3, ITGB8, BASP1, NPTN, TSPAN31, MCTP2, ARL4C, SORL1, FRS2, ADIPOR1, MAPT, LRIG1, KCNA7, CCRL2, ATP13A2, TNFRSF10B, ANKH, CD63, HFE, SLC7A7, P2RY10, DLG5, MCOLN1, SLC36A1, CHRNG, ITSN1, TTC7B, DUSP15, FGFR3, TMEM171, TAS2R43, SLC43A3, ATP8A2, TJP2, GRIN2D, GPC3, EVA1A, PIGB, ASGR1, ABCC5, MTM1, SLC7A14, STEAP4, PLCD3, OR7A17, ESYT3, PTPRS, CPAMD8, LRRTM2, KREMEN2, LTB4R, PTGER1, RAB5C, PTPRQ, GPR75, SLC9D1, TMEM67, ETNK1, SCARF1, SLC31A2, EFNA2, INAFM2, ICAM4, RNF149, SLC6A13, LVRN, NEDD4, SLC1A2, ERC1, PECAM1, CD46, ECE1, SLC1A7, IGDCC4, TJP1, CACNB2, GLG1, OCLN, RAB11FIP2, TNFSF13B, JPH2, BST2, CXCL16, VAMP7, IGSF3, RAC1, ATP2B2, KCNK6, MARK3, CNST, PCDHA10, SLC16A6, PRSS8, ROR2, IL1RAP, SHROOM2, DNM2, SLC9A1, RND1, FKRP, ITGA2B, TAS2R13, CXADR, AMIGO2, LRRC37A3, GPC1, MPZL3, PDCD1LG2, NCSTN, HOMER3, NINJ1, ADGRE1, NGFR, RGS2, SLC19A1, PCDHB13, SLC23A2, CDH11, TOLLIP, CD247, MEGF8, TIAM1, BPNT2, S1PR5, SNAP23, SLC46A1, VSIG8, IL1R1, PTK2B, SLAMF9, LRP11, EPHA4, ASTN2, LRRN2, TNFSF9, SLC35G5, CNNM3, EVC2, EPHB2, GABRD, DUOXA1, GNAI1, SLC18A2, ELFN2, MST1R, CD82, SLC16A4, CD58, PLXNA1, SMPD1, SLC30A1, SUCO, SDC4, SLC12A8, EMP3, SMAP1, NPR2, FLOT1, GPR87, UST, KLRG1, TRPM2, DUOX1, SLC39A6
